Paper: PMC11556233
Gene lists read by software from the paper's tables and supplementary files (Rummagene). Names were converted to human gene symbols, whatever the organism studied; row order is not kept.

Column: tacg-17-171.nxml-Table_1-Gene
Genes (12): MITF, EYA1, FGFR3, AMER1, COL11A2, TCOF1, SOX10, MAF, DNMT3A, EHMT1, NOG, CHD7
